Source: Rummagene, which extracts columns of genes from supplementary tables. Genes are given as human symbols even where the study used another organism, and not in the table's order.

Genes (12): ADCY1, TSHR, ALB, TTR, TPO, TG, GPX3, DDC, DIO2, SLC26A4, DIO1, GPX2
Column: pone.0191096.s016.xlsx-Sheet1-Unnamed_1
Caption: reported in humans [60] and pigs [61], we obtained the chicken orthologues (12 genes, **S6 File**)  Expression levels of thyroid-related genes.(XLSX)  Click here for additional data file

Paper: PMC5761956
